Gene lists read by software from the paper's tables and supplementary files (Rummagene). Names were converted to human gene symbols, whatever the organism studied; row order is not kept.

Genes (9): CRB1, PDE6A, PRPF8, KLHL7, CLRN1, RP1, RHO, RPGR, MYO7A
Column: v1.xml-Table_1-Gene

Paper: PMC7311163
